Gene lists read by software from the paper's tables and supplementary files (Rummagene). Names were converted to human gene symbols, whatever the organism studied; row order is not kept.

Genes (13): GJB3 DNASE1L2 PIWIL1 CXCL12 EVPL FAM3B LAD1 PROX1 DOK7 AGPAT2 LCN12 COX4I2 FBLN7
Column: srep44033.nxml--symbol
Caption: FBLN7, FAM3B, PROX1, COL23A1, GJB3, LAD1, PIWIL1, DNASE1L2, EVPL, COX4I2, LCN12, AGPAT2 and DOK7 (**Table 2**)  The information of methylation and expression of 14 genesCXCL12FBLN7FAM3BPROX1COL23 A1GJB3LAD1PIWIL1DNASE1L2EVPLCOX4I2LCN12AGPAT2DOK7

Paper: PMC5356381
